Source: Rummagene, which extracts columns of genes from supplementary tables. Genes are given as human symbols even where the study used another organism, and not in the table's order.

Genes (5): FUS TARDBP OPTN SOD1 ANG
Column: v1.xml-Table_1-Mutated_gene; v1.xml-Table_2-Unnamed_0

Paper: PMC4196642
